Source: Rummagene, which extracts columns of genes from supplementary tables. Genes are given as human symbols even where the study used another organism, and not in the table's order.

Genes (175): AKT1, AKT2, AKT3, ALK, AURKB, AURKC, AXL, BLK, BMX, BRSK1, BRSK2, BTK, CHEK1, CHEK2, CIT, CLK1, CLK2, CLK3, CSF1R, CSK, DAPK1, DCLK2, DDR1, DDR2, DYRK1A, DYRK1B, DYRK2, DYRK3, EEF2K, EGFR, EIF2AK2, EIF2AK3, EPHA1, EPHA2, EPHA3, EPHA4, EPHA5, EPHA6, EPHA7, EPHA8, EPHB1, EPHB2, EPHB3, EPHB4, ERBB2, ERBB4, FER, FES, FGFR1, FGFR2, FGFR3, FGFR4, FGR, FLT1, FLT3, FLT4, FRK, HCK, HIPK1, HIPK2, HIPK3, HIPK4, IGF1R, INSR, INSRR, IRAK1, IRAK4, ITK, JAK1, JAK2, JAK3, KDR, KIT, LATS2, LCK, LTK, MAP4K2, MAP4K4, MAPK10, MAPK8, MAPK9, MAPKAPK2, MAPKAPK3, MAPKAPK5, MARK1, MARK2, MARK3, MARK4, MELK, MERTK, MET, MINK1, MKNK1, MKNK2, MST1, MST1R, MUSK, MYLK2, NEK1, NEK2, NEK4, NEK6, NEK7, NEK9, NTRK1, NTRK2, NTRK3, PAK1, PAK2, PAK4, PAK5, PAK6, PASK, PBK, PDK1, PDK2, PHKG1, PHKG2, PIM1, PIM2, PIM3, PKD1, PKD2, PKN1, PLK1, PLK2, PLK3, PRKX, PTK2, PTK2B, PTK6, RET, ROCK1, ROCK2, ROS1, RPS6KA1, RPS6KA2, RPS6KA3, RPS6KA4, RPS6KA5, RPS6KA6, SGK1, SGK2, SGK3, SIK2, SLK, SPHK1, SPHK2, SRC, SRM, SRPK1, SRPK2, SRPK3, STK10, STK24, STK26, STK3, STK38L, SYK, TAOK2, TBK1, TEC, TEK, TNIK, TNK1, TNK2, TSSK1B, TSSK2, TSSK3, TXK, TYK2, TYRO3, WNK1, WNK2, WNK3
Column: CAS-108-1469-s002.xlsx-Sheet1-Unnamed_1
Caption: (Fig.2). The actual inhibition rate for each kinase by FK‐A11 is shown in Table **S1**  Table S1. Percent inhibition of FK‐A11 for 313 kinases  Click here for additional data file

Paper: PMC5497724
